Gene lists read by software from the paper's tables and supplementary files (Rummagene). Names were converted to human gene symbols, whatever the organism studied; row order is not kept.

Genes (17): ATF4, CEBPA, CEBPB, EP300, ERG, FOS, GABPA, GATA2, HNF4A, JUND, MAX, MYC, RELA, SPI1, TAL1, TEAD4, USF1
Column: 41598_2025_Article_29599.nxml-Table_5-TF

Paper: PMC12769499
